Source: Rummagene, which extracts columns of genes from supplementary tables. Genes are given as human symbols even where the study used another organism, and not in the table's order.

Genes (19): ACE, AGTR1, CASP3, CCL3L1, CD40LG, CRP, IL10, IL18, IL4, IL6, IL6R, KDR, LTA, MBL2, MICA, MTHFR, SLC11A1, TIMP2, VEGFA
Column: main.nxml--Symbol
Caption: acquired immunity, cardiovascular function, and vascular remodelling, have been tested in patients with KS (**Table 3**)  Main candidate genes tested for association with Kawasaki syndromeACEAGTR1CASP3CCL3L1CCR2, 3, 5CD40LCRPCXCR1/2FCGR2A/2B/3A/3BIL-4IL-6IL-10IL-18IL-1βIL-1RaINOSLTAMBLMCPIMICAMMP2/3/9/12/13MTHFRPAFAHSLC11A1TGF-BTIMP2TNF-αVEGFAVEGFR2

Paper: PMC7132405
